Source: Rummagene, which extracts columns of genes from supplementary tables. Genes are given as human symbols even where the study used another organism, and not in the table's order.

Genes (18): ALKBH5, FCGBP, FGF10, FLRT3, FTO, GAPDH, IL6, LRP2, MEOX2, METTL14, METTL3, PCDH17, RIMS2, ROBO2, SERPINB8, SH2D4B, TLR5, WTAP
Column: 10020_2024_782_MOESM3_ESM.xlsx-Sheet1-Unnamed_1

Paper: PMC10804706
